Paper: PMC11601945
Gene lists read by software from the paper's tables and supplementary files (Rummagene). Names were converted to human gene symbols, whatever the organism studied; row order is not kept.

Column: jci-134-173770-s148.pdf-0-Unnamed_0; jci-134-173770-s148.pdf-0-Unnamed_1
Genes (51): CNTNAP2 AKT3 PLCD3 POU6F1 ZNF441 DUSP16 CD24 ARRDC3 TNXB C12orf42 LCN8 NPTX1 ZC3H12B WNT2B STARD9 DYNC2H1 CDKL1 NR3C2 ABCA1 RNF24 PCDH9 SLC23A1 ACACB DLG2 OSBPL3 TSHZ2 RXRA PLD5 MAP2K6 ZNF70 TTC21A IKZF4 GRAMD1C CNR1 OR13A1 STK32B C17orf107 PTPRQ FBXL13 TXNIP CD9 CCDC136 RILPL1 LILRB2 CEP126 NEXMIF USP54 GPRASP1 DEPP1 TAPT1 DERL3

Column: jci-134-173770-s148.pdf-1-ENSG00000173530; jci-134-173770-s148.pdf-1-Unnamed_2
Genes (59): DMWD CSNK1E U2AF1 GAB2 ZNF92 AFF4 FAM219A ZNF443 BACH2 GNA12 KLF7 FAM135A ZNF879 SFMBT2 NF1 PAQR8 MAML2 SERINC5 OR52N4 PELI3 FOXO1 STS PHC1 OCRL PCNX2 SP1 TSPAN13 ZNF852 PREPL ZNF333 RRBP1 CEP128 SYNE3 IFT56 PKNOX1 NPHP4 ADPRM ATXN7L1 CAPN7 NFYA KCNH2 IL2RA KCNAB3 RTL6 SYCP2 AHDC1 ABI2 ZNF181 SPICE1 GABRB2 UTRN CFAP44 PBXIP1 CFAP36 OSBPL10 STAG3 KIF27 HERC3 RGS12

Column: jci-134-173770-s148.pdf-2-ENSG00000114859; jci-134-173770-s148.pdf-2-Unnamed_2
Genes (59): XRRA1 SMC5 ZNF681 RAI1 CASK TTC12 SGSM1 ZC4H2 IFT172 CLMN NFXL1 ZNF274 TRDMT1 TULP4 KLF12 ADA2 ARMCX4 ANKH EPN2 ABL2 ITPR2 VEZF1 LYST TDRKH DYRK2 ALMS1 CATSPER2 KSR1 CYP2D6 ZC3H10 RPGR SBF2 USP49 RCBTB1 GLIPR1 COL5A2 PAQR3 KAT6A WDR90 AUTS2 USP6NL SIK2 JMJD1C TBC1D2B ATP6V0E2 RALGPS1 PLXND1 KDM6B STXBP4 PREX1 ZNF33A STK3 MYOM1 ZNF471 ZNF573 RPS6KA5 KANSL1L GFOD1 ZNF189

Column: jci-134-173770-s148.pdf-3-ENSG00000143970; jci-134-173770-s148.pdf-3-Unnamed_2
Genes (58): MRTFB AHI1 DET1 GTF2IRD2B CUBN CHPT1 TMCC1 NR1D2 CCDC93 CDK2 SMAD5 PAIP2B GUCA1B PPP1R10 CNOT12 WDR19 EOGT FADS3 TMEM67 TMEM220 SCAPER THAP5 VPS13D PRKCB ZNF568 CREBZF DYNLT3 LRCH1 FUS NEK4 ZNF550 USP30 RTTN ASH1L LGALS8 CDC42BPB ZZEF1 LOXL2 IDS CELSR3 ZNF626 IQCN SRGAP2B KLHL5 TGFB3 TNKS UBR3 SSBP2 EML4 MTMR8 TTBK2 NBEA CAPRIN2 MPRIP ZMAT1 TMX4 EDEM1 ZNF337

Column: jci-134-173770-s148.pdf-4-ENSG00000147894; jci-134-173770-s148.pdf-4-Unnamed_2
Genes (59): TTLL1 RNH1 ZNF862 TNFRSF1A TXN2 TARDBP EXOSC3 LDHB MECP2 ZNF606 RPS6KA4 FRK SPINT1 NFKBIE PDIA5 SQOR RUFY2 CHST15 KEAP1 HCN2 DOK3 BBIP1 IMPDH2 ZC2HC1A CDK2AP1 ZBP1 FERMT3 FER IFITM2 BLK NFIC SAMD1 CABLES1 RHOF PHC3 CD27 MRPL51 CD52 BANF1 HMOX2 TXLNB CDYL2 PITPNM1 MIF4GD SSNA1 SEPTIN11 SLC43A2 CCDC57 TMEM38A RUFY3 CYB5R2 CDK2AP2 EAF2 SCCPDH MRPL4 GOLGA8N FCRLA VAMP5 PPM1M

Column: jci-134-173770-s148.pdf-5-ENSG00000157193
Genes (58): GPX1 APOBEC3G TXN KLK2 SYTL3 WNT10A VAMP8 PRKCD MSRB1 ISOC2 NPM3 ARSG ROGDI GSN LMNTD2 FBXO6 RWDD2B RASGRP3 FA2H PITPNC1 TRAF4 SH2B2 ENO3 RINL ZDHHC12 GYPC KLHL42 LY96 SLC35B2 HSPA8 CSK UBL7 APOBEC3D GRN LAT2 LSM2 TRIB3 BCL3 TNFRSF13B TMED3 CD82 NCR3 ZNF296 PARVB CD72 DBN1 ZNF362 GM2A TNFRSF1B CES4A HMBS PCK2 SYT17 NAA80 RAD51 SH3BP2 MPEG1 GCHFR

Column: jci-134-173770-s148.pdf-5-Unnamed_2
Genes (58): WNT10A PARVB MT-CO3 ARSG TXN VAMP8 TRAF4 GPX1 SLC35B2 FA2H LMNTD2 UBL7 APOBEC3G SYT17 ISOC2 TNFRSF1B RASGRP3 KLHL42 NPM3 MSRB1 ZNF362 SYTL3 BCL3 TNFRSF13B RAD51 PCK2 GM2A ROGDI MPEG1 KLK2 CES4A PRKCD DBN1 TRIB3 ZDHHC12 LAT2 GRN HSPA8 CD82 GCHFR CSK ENO3 LSM2 SH2B2 GSN HMBS TMED3 FBXO6 RWDD2B ZNF296 SH3BP2 NCR3 GYPC PITPNC1 RINL APOBEC3D CD72 LY96

Column: jci-134-173770-s148.pdf-6-ENSG00000137309; jci-134-173770-s148.pdf-6-Unnamed_2
Genes (59): LTK BZW2 VDAC1 AP2S1 FAM81A MAP6 IL17RB FGD2 EPS8L2 HIGD2A QPCTL MST1 ITGA3 SIGLEC10 HMOX1 COMTD1 TOP2A MPG WARS1 IL27RA QDPR MGAT4B CD1C FGFR1 FMOD SLC7A5 DBI CENPU CCR2 RGS10 NAB2 GLMP RNASE6 COX5A SEMA7A BLMH PLEKHA7 CCL3 WNT16 SLC25A19 SRGN SPECC1 CD79A KPNA2 FCGBP LAMTOR2 TLR10 CERS6 GPR183 KIF15 SHMT2 ADAM8 BCAR3 GEMIN7 TPI1 IGLL5 NTHL1 SYTL1 HSF4

Column: jci-134-173770-s148.pdf-7-ENSG00000126264
Genes (57): CHEK2 KLF10 IGFLR1 CKAP4 HK2 SEMA4A RCN1 DUSP4 TFDP1 MTHFD2 CPNE5 ABCB10 JPT1 LDHA CYB561A3 FCRL3 CD151 DUS2 ZBTB32 LTA PDCD1 CDH24 ISG15 UGT2B17 NIBAN3 TNNI2 ABRACL GLIPR2 SIGLEC6 NTNG1 SLC29A1 PRKAR1B PDLIM7 SUSD1 CCDC68 FAM234A CD83 SLC25A45 SLCO4A1 DNPH1 CCNE1 NOCT ANPEP RAC2 FCER2 PHACTR1 SAMD10 CRACR2B TGFBI IRF5 PLPP5 HACD1 PTPN6 SOBP CAPG SLCO5A1 ARPC1B

Column: jci-134-173770-s148.pdf-7-Unnamed_2
Genes (59): RAC2 ANPEP FAM234A CCNE1 MT-ND3 PDCD1 SLC25A45 IRF5 SOBP CHEK2 JPT1 CKAP4 TNNI2 PHACTR1 DUS2 UGT2B17 LTA SLC29A1 NIBAN3 TFDP1 GLIPR2 SEMA4A RCN1 CRACR2B PDLIM7 FCRL3 SLCO5A1 HK2 MT-CO2 KLF10 LDHA SIGLEC6 CAPG NOCT SLCO4A1 HACD1 CD151 PRKAR1B ISG15 CPNE5 IGFLR1 SAMD10 CD83 ABCB10 PLPP5 MTHFD2 ABRACL NTNG1 ZBTB32 CCDC68 CYB561A3 DUSP4 ARPC1B FCER2 TGFBI DNPH1 SUSD1 CDH24 PTPN6

Column: jci-134-173770-s148.pdf-8-ENSG00000101460; jci-134-173770-s148.pdf-8-Unnamed_2
Genes (27): MRC2 P2RX5 PNOC AGMAT MS4A1 TP53I11 IGFBP4 LILRB4 CNTNAP1 LRFN4 TP53I3 CTLA4 APOD ITGAX CXCR3 AKAP5 CHI3L2 DUSP2 PKIG PLEK PIGR TNFRSF17 FHDC1 LILRA4 SSTR3 ACP5 CACNA1D

Column: jci-134-173770-s148.pdf-11-Unnamed_0; jci-134-173770-s148.pdf-11-Unnamed_1
Genes (25): PPP2R5B RAC2 COL9A2 FGFR1 ITGA3 GAB2 CD19 RAF1 CCNE1 PCK2 GRB2 AKT3 TNXB FOXO1 IL2RA TSC1 HSP90AB1 MCL1 FOXO4 CDK2 RHOG ITGB7 PPP2R1B RICTOR RXRA

Column: jci-134-173770-s148.pdf-12-Unnamed_0; jci-134-173770-s148.pdf-12-Unnamed_1
Genes (41): AP3B1 USP34 MS4A1 OGA NF1 FOXO1 CNTNAP2 MDM4 ABCA1 PLXND1 KAT6A STK3 RICTOR CEP128 YTHDC1 ZNF441 NT5C2 WNT2B TTC21A TSC1 BBIP1 FMR1 KLHL5 RBL1 USP30 RAD21 BACH2 SSBP2 ARRDC3 PCDH9 TMX4 OSBPL10 CEP120 EDEM1 SLC43A2 RPS6KA5 MPRIP PBXIP1 GABPB1 MLXIP CSNK1E

Column: jci-134-173770-s148.pdf-13-ENSG00000168734; jci-134-173770-s148.pdf-13-Unnamed_2
Genes (22): CYB561A3 CD82 MAP3K8 COA6 POU2F2 CSK RPS6KA1 SND1 SLCO5A1 KYNU CD72 CD19 CERS6 NTNG1 CD1C TBC1D22A ARSG HERPUD1 ARPC1B PDIA5 MPEG1 GRB2

Column: jci-134-173770-s148.pdf-14-Unnamed_0
Genes (54): CCDC136 LCN10 GNA11 CSNK1E DDR1 NOXA1 USP54 MMP11 IFT56 SELP KCNH2 DLG2 BACH2 GABARAPL1 MAFF LCN8 OGFRL1 SORBS3 NKD1 RXRA ENKD1 ZSWIM4 HRK TAPT1 CNR1 RASD1 RASSF6 CXCR4 IL23A HS3ST1 CD9 RAB37 C12orf42 RILPL1 DERL3 HSBP1L1 ITPRIPL1 WHRN ANKRD6 TCL1B LRWD1 NPTX1 PRCD RGS12 RNF227 ZC3H12B MVB12B RHPN1 HIP1R CDKL1 COL18A1 CNTNAP2 NF1 BAIAP3

Column: jci-134-173770-s148.pdf-14-Unnamed_1
Genes (53): HS3ST1 ANKRD6 SORBS3 CDKL1 RXRA NF1 ENKD1 IL23A HSBP1L1 SELP COL18A1 OGFRL1 GNA11 NPTX1 NOXA1 IFT56 ZC3H12B NKD1 RASSF6 HIP1R KCNH2 TCL1B USP54 MAFF WHRN LCN8 C12orf42 CSNK1E LRWD1 MVB12B CCDC136 CXCR4 CD9 CNR1 DERL3 DLG2 PRCD RAB37 RGS12 ITPRIPL1 GABARAPL1 DDR1 CNTNAP2 RASD1 BACH2 HRK ZSWIM4 RILPL1 RHPN1 TAPT1 LCN10 MMP11 BAIAP3

Column: jci-134-173770-s148.pdf-15-ENSG00000183397; jci-134-173770-s148.pdf-15-Unnamed_2
Genes (57): NCK2 CFAP36 MAP2K6 MEGF6 DHRS11 SSBP3 AGBL5 EIF2AK3 KDM6B TCF7 GRAMD1C PELI2 SLC38A2 RHPN2 CITED2 TNFRSF10D CHPT1 LDLRAD4 GABPB1 COL5A2 HAGHL CAMK4 ZNF629 TIGD3 RAB43 FAM43A CEP128 CD24 PER3 ZCCHC18 MDGA1 GLRA3 RIMKLB KIF27 GADD45B OR13A1 CNKSR1 PLXND1 GPRASP1 DUSP16 USP27X H1-10 BTG2 ID3 PHETA1 RCBTB2 MLXIP DUSP1 YBX3 IRS2 DMKN SELENOM THRA PMAIP1 PLA2G15 STAG3 AFF4

Column: jci-134-173770-s148.pdf-16-ENSG00000122970; jci-134-173770-s148.pdf-16-Unnamed_2
Genes (59): SHF SCN4A LILRB2 RNF216 SERINC5 CAPN7 EMILIN2 SPRED2 TTC21A NMT2 KLF2 CNN3 TP53INP1 LHPP MYOM1 MTERF2 KCNJ14 GABRR2 SPPL2B CCNF KLF7 TPM2 XRCC2 C20orf96 IL15 GFOD1 SFMBT2 PIK3R5 PPP1R37 TSC22D3 RPGR ZFP36L2 TMEM220 RRBP1 TMEM50B GTF2IRD2 CCDC121 FOSB KLF3 GH1 TCFL5 LRFN1 ST3GAL3 GKAP1 JUNB EID3 FAM111B STARD9 NR1D1 IRF2BPL DRC4 SLF1 BMF PAQR8 ARID5A GADD45A TAS1R3 CHST15 EDEM1

Column: jci-134-173770-s148.pdf-17-ENSG00000258539; jci-134-173770-s148.pdf-17-Unnamed_2
Genes (58): TSPAN13 JUN TRIB1 PRKCB RIPOR1 AGAP3 SCAPER PBXIP1 PREX1 GINS2 HSPA1B SPICE1 PHC1 PIK3CA PPP1R10 KANSL1L ORAI2 CFAP44 GTF2IRD2B CDK2 SGO2 BBS1 DUSP26 ICOSLG RBM26 PPP2R3B ABCA1 ZNF580 KLF9 LYST ZNF333 FADS3 ZCCHC3 TRPV1 SPRY2 FOS ABL2 XXYLT1 EPB41L5 TTC34 UBAP1L ZNF681 IKZF4 PER2 ARID5B BCL7A CILK1 AEBP1 RAI1 XBP1 AGBL3 NFYA ZNF324 NRF1 POU6F1 RAPGEF3 CHST14 PDXK

Column: jci-134-173770-s148.pdf-18-ENSG00000157796; jci-134-173770-s148.pdf-18-Unnamed_2
Genes (59): ATP5MC3 HCK DOK3 NUBPL DNAJB2 MYO1C KYNU SLA2 MPRIP RASA4B DYRK4 CNTF FCER2 RHOC BIN1 OCRL RNH1 RPRD1A IL27RA SLC25A35 SFTPB MST1 B4GALT2 ATP2A1 PHACTR1 HCST LCK STK39 LRFN4 ENPP2 SH3BP2 EAF2 VWA5A ADAMTS6 HMBS SRMS CAPZB FBXO21 SRGN TAGAP TRAF4 CDK5 AP3B1 C1orf198 FBXO15 DEPP1 MAN2B1 PTK6 BCAR3 PTPN6 NAB2 SELENON RAPGEF5 GAPDH KIF15 CD5 SLC27A1 HMOX2 APOBEC3C

Column: jci-134-173770-s148.pdf-19-ENSG00000197043; jci-134-173770-s148.pdf-19-Unnamed_2
Genes (58): CDK2AP1 ZDHHC12 PTRHD1 SLC25A19 PMVK MRPL51 RASGRP1 SPTBN2 INPP1 IRF5 PRICKLE2 GLIPR2 CLEC4C EPB41L4A FCRLA TNFRSF17 ANKRD13B CHDH PGAM1 TGFBI KCNQ5 CRYM BSPRY ANKDD1A SYTL3 FRK SNPH NT5DC3 CISD1 CHEK2 ABCD2 ATL1 NIBAN3 DGAT2 SBK1 CCNE1 ADCY4 MAPK12 SLC35B2 SYT11 FCRL3 PRKCD COTL1 SEMA4A EHD3 PHEX ITGB7 IFI44L PANK1 IGFLR1 ARPC4-TTLL3 NME1 ACP5 HK2 SLC29A1 LRRN1 CDH24 NXPH4

Column: jci-134-173770-s148.pdf-20-ENSG00000163406; jci-134-173770-s148.pdf-20-Unnamed_2
Genes (56): TFDP1 GRN PDE1B ITGAL CASS4 SLC4A8 PLEKHG7 NABP1 WNT16 MS4A1 MROH6 CES4A SLC1A4 SNAI3 VAMP8 JPT1 GRAMD4 ADCY3 DUS2 KCNA2 GLMP SIGLEC14 PIF1 MTCH2 SLC25A20 RINL CCL3 PTPRO RASA4 ARPC1B ADAP2 ANXA4 LGALS1 FBXO27 SMIM14 GSTZ1 RASSF2 TPM3 ARMH1 PCK2 PARVB XKRX EGR3 OAS1 RNASE6 TP53I3 LRRC25 CRACR2B ZMIZ1 PTMS CD151 EPS8L2 ACTG1 COCH ABRACL TNNI2

Column: jci-134-173770-s148.pdf-21-ENSG00000189233
Genes (57): CAPG S100A4 SIDT2 SYTL1 MTHFD2 NDST1 ADAM8 OAS3 CCDC68 BTBD19 PLEK AP2S1 DNASE1L3 P2RX5 TLR9 H4C8 PRKAR1B PDCD1 DUSP2 CYB561A3 SIGLEC6 PLEKHA7 LILRA4 IL6R PPARGC1B IQGAP2 NCF2 ERFL ARSG CD72 MAP3K12 HSPG2 WASF1 MPEG1 ZBP1 PLPP3 FHDC1 SLC37A2 PPM1J RHEX PIGR GPR137B LIME1 SIGLEC10 FGD2 GM2A TAGLN IFI30 RAC2 PATL2 MGLL CLEC17A NPM3 AGMAT CLDN7 CRIP3 SMTN

Column: jci-134-173770-s148.pdf-21-Unnamed_2
Genes (56): CLEC17A MAP3K12 PLPP3 CYB561A3 PIGR FGD2 CAPG PLEKHA7 MGLL DNASE1L3 CCDC68 CRIP3 MPEG1 P2RX5 DUSP2 FHDC1 NCF2 IQGAP2 SYTL1 SMTN LIME1 ARSG AP2S1 PRKAR1B SLC37A2 GPR137B WASF1 CD72 NPM3 NDST1 CLDN7 RAC2 ADAM8 SIDT2 ZBP1 RHEX TAGLN PDCD1 TLR9 IL6R MTHFD2 OAS3 PLEK IFI30 PATL2 HSPG2 S100A4 SIGLEC10 PPM1J GM2A H4C8 PPARGC1B SIGLEC6 BTBD19 AGMAT LILRA4

Column: jci-134-173770-s148.pdf-22-ENSG00000183091; jci-134-173770-s148.pdf-22-Unnamed_2
Genes (24): FA2H EFCAB12 TLR10 CD68 LILRB4 CPNE5 CD1C TP53I11 ITGAX SEMA7A CHI3L2 AKAP5 PNOC CXCR3 SUSD1 PLD4 LGR6 VWA7 ZBTB32 MRC2 SSTR3 CNTNAP1 SMIM35 PRSS1

Column: jci-134-173770-s148.pdf-25-Unnamed_0; jci-134-173770-s148.pdf-25-Unnamed_1
Genes (42): FOXO3 TCL1B GNG2 GAB1 ITGB7 RHOG GNG5 STK11 IL2RB JAK2 CCNE1 CCND2 RAF1 EIF4E2 GAB2 RPTOR VAV1 CDK2 PPP2R3B FRS2 PPP2R5B RXRA LPAR5 LCK IL6R RICTOR CD86 PPP2R1A RAC2 CDKN1B IRS2 PIK3CA GYS1 GNG7 CDC37 EIF4EBP1 GH1 PPP2R5D IL2RA PCK2 PIK3R5 FOXO1

Column: jci-134-173770-s148.pdf-26-ENSG00000137154; jci-134-173770-s148.pdf-26-Unnamed_2
Genes (17): TSC1 CD80 ITGA5 MTOR TLR4 PPP2R2D ITGA7 LAMA5 RPS6KB1 PDGFD MLST8 YWHAB ATF4 ATF2 MCL1 FOXO4 GNB5
